Paper: PMC6375599
Source: Rummagene, which extracts columns of genes from supplementary tables. Genes are given as human symbols even where the study used another organism, and not in the table's order.

Column: pone.0212067.s004.docx-0-Gene
Caption: associated with bTB infection at the genome-wide threshold of P = 1 x 10−6 (**S3 Table**)  Chromosome (BTA), position, P-value, the favorable allele, the frequency of the favorable allele, substitution effect of the favorable allele, annotation, and gene for the 62 single nucleotide polymorphisms associated with bovine tuberculosis infection in the within-breed analysis of Holstein-Friesian bulls (P < 1 x 10−6).(DOCX)  Click here for additional data file
Genes (14): PRKG2, COPS4, ARHGAP24, RCAN2, ANTXR2, SMC1B, CTNNA3, ERLIN2, PLAC8, THAP9, LIN54, SEC31A, NTM, SCD5

Column: pone.0212067.s006.docx-0-Gene
Caption: more spurious significant SNP associations, which were predominantly alleles with a low-frequency (S4 and **S5**)  Chromosome (BTA), position, P-value, the favorable allele, the frequency of the favorable allele, substitution effect of the favorable allele, annotation, and gene for the 325 single nucleotide polymorphisms associated with bovine tuberculosis infection in the within-breed analysis of Charolais bulls (P < 1 x 10−6).(DOCX)  Click here for additional data file
Genes (23): CILK1, TAFA1, ABCA13, CTNND2, DUSP29, VPS53, MYO10, CHKA, FBXO9, NF1, KBTBD3, GALNT2, GALNTL6, SAMD8, AKNA, SETBP1, NCOR2, NCAM1, IFIT5, SEC16A, ME3, CRYM, PMPCA

Column: pone.0212067.s005.docx-0-Gene
Caption: had considerably more spurious significant SNP associations, which were predominantly alleles with a low-frequency (**S4**)  Chromosome (BTA), position, P-value, the favorable allele, the frequency of the favorable allele, substitution effect of the favorable allele, annotation, and gene for the 120 single nucleotide polymorphisms associated with bovine tuberculosis infection in the within-breed analysis of Limousin bulls (P < 1 x 10−6).(DOCX)  Click here for additional data file
Genes (14): NIBAN1, KDELR3, GRIK2, TCF25, MSRA, CLGN, XYLT1, ABCC4, PGRMC2, RASAL2, WDCP, RCAN2, TEX35, TUBB3
